Paper: PMC5681675
Source: Rummagene, which extracts columns of genes from supplementary tables. Genes are given as human symbols even where the study used another organism, and not in the table's order.

Column: 41598_2017_15497_MOESM5_ESM.xlsx-Sheet2-Target_Name
Caption: indicate standard deviations of the mean in three independent experiments (see also Supplementary Table **S4**)  Table S4
Genes (8): NOS2 ALDH1B1 ALDH2 CYBB ALDH3A1 ALDH1A3 SOD1 GPX3
